Source: Rummagene, which extracts columns of genes from supplementary tables. Genes are given as human symbols even where the study used another organism, and not in the table's order.

Genes (35): CAV3, TNNT2, TFAM, NPPA, ATP2A2, PTPA, KCNJ8, CASQ2, JPH2, RYR2, PPA1, MYH7, PLN, SCN1B, GAPDH, PRKAA1, GJA5, CACNA1C, PPARGC1A, MAPK1, BIN1, SCN5A, HCN2, ITPR3, TRDN, NPPB, KCNH2, CAMK2B, MYH6, KCNJ2, SLC8A1, SLC2A4, HCN1, AKAP6, PRKACA
Column: NIHMS946860-supplement-4.xlsx-Sheet1-Gene

Paper: PMC5895513
